Paper: PMC9314348
Source: Rummagene, which extracts columns of genes from supplementary tables. Genes are given as human symbols even where the study used another organism, and not in the table's order.

Column: 41467_2022_32017_MOESM4_ESM.xlsx-Fig2B-Figure_2B
Genes (12): FGR, TXK, LCK, ITK, TYK2, BTK, FYN, NTRK1, YES1, HCK, BLK, KDR

Column: 41467_2022_32017_MOESM4_ESM.xlsx-Fig2C-Unnamed_0
Genes (9): CSF1R, ABL1, KIT, FGR, HCK, ABL2, MET, BLK, EGFR

Column: 41467_2022_32017_MOESM4_ESM.xlsx-Fig2D-Unnamed_0
Genes (6): CSNK2A1, AKT2, PRKACA, AKT3, AKT1, PRKACB

Column: 41467_2022_32017_MOESM4_ESM.xlsx-Fig3B-Unnamed_1
Genes (23): RPS6KB1, ATR, AKT1, CLK1, MAP2K1, CSNK2A1, MAPK14, ATM, EGFR, PRKACA, FYN, EPHA2, ABL1, KDR, MAPK11, ROCK1, CDK1, LCK, AURKA, MAPK1, MAPK3, SRC, ERBB2

Column: 41467_2022_32017_MOESM4_ESM.xlsx-Fig5B-Unnamed_0; 41467_2022_32017_MOESM4_ESM.xlsx-Fig5B-Unnamed_3; 41467_2022_32017_MOESM4_ESM.xlsx-SupplementaryNote1_Figure2-Supplementary_Note_1; 41467_2022_32017_MOESM4_ESM.xlsx-SupplementaryNote3_Figure2-Figure_2_in_Supplementary_Note_3; 41467_2022_32017_MOESM4_ESM.xlsx-SupplementaryNote3_Figure3-Figure_3_in_Supplementary_Note_3; and 9 more
Genes (50): YES1, EPHB3, ABL2, ITK, EPHB4, PTK6, MET, ERBB4, FLT1, KIT, PDGFRA, EPHA5, FGR, SRMS, ERBB2, MST1R, SRC, FYN, EPHB2, EPHB6, NTRK3, NTRK2, TYK2, HCK, EPHA1, TXK, EPHA7, EPHA4, FLT3, LCK, EPHA6, ERBB3, BMX, EPHA8, ABL1, EPHA3, NTRK1, BTK, EPHA2, FRK, TEC, INSRR, EGFR, KDR, CSF1R, INSR, IGF1R, EPHB1, BLK, PDGFRB

Column: 41467_2022_32017_MOESM4_ESM.xlsx-Fig5C-Unnamed_0
Genes (9): EGFR, HCK, MET, ERBB2, CSF1R, BTK, ABL2, EPHA2, FYN

Column: 41467_2022_32017_MOESM4_ESM.xlsx-SupplementaryNote1_Figure3-Supplementary_Note_1
Genes (55): PRKACG, DMPK, PIM3, CDC42BPB, CDK1, NEK1, PAK4, CDK2, RPS6KB2, AKT2, AKT1, SGK2, CDK3, PAK6, CAMK2A, MAK, PAK5, CAMK1, CLK2, MAPK13, NLK, MAPK3, CDC42BPA, AKT3, MOK, MAPK14, SGK1, PRKACA, MAPK11, PAK3, MAPK9, CILK1, MAPK12, CAMK1G, PAK1, CLK1, PIM1, CDK4, SGK3, HIPK1, PAK2, CLK4, MAPK1, CLK3, PIM2, CDK5, CDC42BPG, PRKACB, CHUK, MAPK8, CAMK2G, RPS6KA3, RPS6KB1, MAPK10, CDK6

Column: 41467_2022_32017_MOESM4_ESM.xlsx-SupplementaryNote2_Figure1-Supplementary_Note_2; 41467_2022_32017_MOESM4_ESM.xlsx-SupplementaryNote2_Figure2-Unnamed_0; 41467_2022_32017_MOESM4_ESM.xlsx-SupplementaryNote2_Figure3-Unnamed_0; 41467_2022_32017_MOESM4_ESM.xlsx-SupplementaryNote2_Figure4-Unnamed_0
Genes (57): FGR, ABL1, MAP2K6, MAP2K3, EPHA6, SRMS, FRK, MAP2K4, EGFR, EPHA1, EPHA3, MAP2K7, EPHB2, TXK, PDGFRB, MAP2K1, PTK6, CSF1R, EPHA2, ERBB2, ERBB3, NTRK3, NTRK2, ABL2, KDR, ITK, MAP2K5, TYK2, FLT3, IGF1R, MET, NTRK1, EPHA7, FLT1, MST1R, KIT, MAP2K2, FYN, TEC, SRC, YES1, EPHA8, BLK, INSRR, EPHB3, EPHB4, PDGFRA, EPHB1, BMX, HCK, ERBB4, BTK, INSR, EPHA4, EPHA5, LCK, EPHB6

Column: 41467_2022_32017_MOESM4_ESM.xlsx-SupplementaryNote3_Figure1-Figure_1_in_Supplementary_Note_3
Genes (40): EPHA3, EPHA8, EPHB3, EPHB6, CSF1R, EPHB2, BLK, FYN, IGF1R, EPHA7, PDGFRA, FRK, FGR, ERBB4, INSR, EPHB1, EPHB4, ABL1, NTRK1, EPHA1, PDGFRB, ERBB3, FLT1, TXK, LCK, SRMS, KIT, EPHA4, SRC, YES1, INSRR, EPHA2, PTK6, EGFR, EPHA5, HCK, MET, ERBB2, EPHA6, KDR

Column: 41467_2022_32017_MOESM4_ESM.xlsx-SupplementaryNote3_Figure5-Figure_5_in_Supplementary_Note_3
Genes (43): CDC42BPA, CDK4, MAPK12, MAPK10, CDK5, CLK2, CAMK1G, SGK1, MAK, CAMK1, MAPK8, PNCK, CSNK2A1, NEK4, CDK3, CSNK1G3, NLK, MAPK1, AKT3, MAPK13, CDK6, PIM2, CILK1, MAPK3, HIPK1, PRKACA, AKT1, CDK1, MAPK9, CLK3, CDK2, CDC42BPG, AKT2, CLK4, NEK1, CLK1, CDC42BPB, SGK2, MAPK14, PRKACB, CSNK1A1L, MAPK11, MOK

Column: 41467_2022_32017_MOESM4_ESM.xlsx-SupplementaryNote3_Figure6-Figure_6_in_Supplementary_Note_3
Genes (58): AKT3, SGK2, CSNK1A1, MAPK10, PRKD2, CDK3, MAPK12, PIM1, PRKACA, CHUK, PAK4, MAPK3, CLK3, MAPK11, SGK1, PRKACB, CDC42BPA, CLK2, CSNK2A2, MAPK14, NEK4, AURKA, CLK1, RPS6KB1, MAPK8, AKT1, GSK3A, CDK1, PNCK, CLK4, NLK, CDK5, PRKAA2, CDC42BPG, PIM2, CDK2, RPS6KB2, HIPK2, HIPK1, GSK3B, NEK1, CDC42BPB, PAK5, CSNK2A1, PRKAA1, SGK3, CILK1, AKT2, CSNK1G3, MAPK13, MOK, CDK6, CDK4, MAPK1, PIM3, CAMK1, MAK, MAPK9

Column: 41467_2022_32017_MOESM4_ESM.xlsx-SupplementaryNote4_Figure3-Figure_3a; 41467_2022_32017_MOESM4_ESM.xlsx-SupplementaryNote4_Figure3-Supplementary_Note_4
Genes (19): PTK2B, ERBB2, EPHB2, FLT1, FLT4, EGFR, ITK, LYN, EPHA2, LCK, FRK, CSK, SRC, KDR, FYN, DDR1, YES1, ABL1, ZAP70

Column: 41467_2022_32017_MOESM4_ESM.xlsx-SupplementaryNote4_Figure3-Unnamed_12; 41467_2022_32017_MOESM4_ESM.xlsx-SupplementaryNote4_Figure3-Unnamed_19
Genes (38): ATR, ROCK2, PRKACA, CDC42BPB, EIF2AK4, MAPK14, MAP2K2, PLK2, CDK1, PLK3, RPS6KB1, MARK3, RAF1, CLK2, AKT2, MAPK11, ATM, CLK1, BRAF, CSNK2A2, CSNK2B, MAPK3, PDPK1, MAPK1, PLK1, AKT1, MAP2K1, ROCK1, CSNK2A1, PAK6, AURKA, DYRK1A, CDK19, CDK8, PRKX, PRKCH, CDC42BPG, AURKB

Column: 41467_2022_32017_MOESM4_ESM.xlsx-SupplementaryNote4_Figure8-Unnamed_1
Genes (12): SRC, FLT1, EGFR, LCK, ZAP70, YES1, ITK, EPHA2, ABL1, FYN, KDR, ERBB2

Column: 41467_2022_32017_MOESM4_ESM.xlsx-SupplementaryNote4_Figure9-Unnamed_1
Genes (19): AKT1, PRKACA, CSNK2A2, CDC42BPG, RPS6KB1, AURKA, CDK1, MAP2K2, MAP2K1, ATM, MAPK3, BRAF, MAPK11, ATR, AURKB, CLK2, MAPK1, CSNK2A1, AKT2

Column: 41467_2022_32017_MOESM4_ESM.xlsx-SupplementaryNote4_Figure10-Unnamed_0
Genes (31): SRC, ATR, MAPK11, CDK1, AKT2, EPHA2, FLT1, MAPK3, FYN, CSNK2A2, PRKACA, BRAF, AURKB, ZAP70, EGFR, KDR, AURKA, ITK, LCK, CDC42BPG, ATM, MAP2K2, AKT1, RPS6KB1, CLK2, CSNK2A1, YES1, MAPK1, MAP2K1, ERBB2, ABL1

Column: 41467_2022_32017_MOESM4_ESM.xlsx-SupplementaryNote5_Figure1-Figure_1
Genes (49): SRMS, ITK, BLK, MST1R, EPHB6, EPHA8, EPHA3, FRK, CSF1R, BMX, HCK, EPHB4, TYK2, ABL2, KDR, MET, EPHB2, EPHB1, FLT1, PDGFRA, ERBB4, EPHB3, FLT3, NTRK3, FYN, EPHA4, ERBB3, EPHA1, INSR, KIT, BTK, ABL1, EGFR, ERBB2, EPHA5, FGR, EPHA7, EPHA2, PDGFRB, YES1, NTRK1, PTK6, LCK, IGF1R, EPHA6, TXK, INSRR, SRC, TEC
